Gene lists read by software from the paper's tables and supplementary files (Rummagene). Names were converted to human gene symbols, whatever the organism studied; row order is not kept.

Genes (6): C6, C4A, C3, C7, C5, C2
Column: 1471-2342-6-6.nxml--Unnamed_0
Caption: thyroid shield and the apron resulted in substantially different amounts of cervical exposure (Table **3**)  Association between type of radiation protection device (apron versus shield) and most inferior vertebra visibleC1C2C3C4C5C6C7T1T2

Paper: PMC1543616
